Gene lists read by software from the paper's tables and supplementary files (Rummagene). Names were converted to human gene symbols, whatever the organism studied; row order is not kept.

Genes (26): ANPEP ARPC5 BNIP3L CCNB1 CD24 COMP CYCS DKK1 HLA-DQB1 IGLL1 KPNA2 KRT17 LAMC2 MET MSLN MUC4 NAP1L1 NNMT NQO1 PCDH7 PHLDA1 PRNP PTP4A1 RASAL2 SLC16A3 TXNRD1
Column: 6604031a.nxml--Unnamed_1
Caption: localisations. The results of array data in comparison to immunohistochemistry scoring are represented in **Table 4**  Panel of marker genes: expression values, which are standardised regarding to primary tumour and results of immunohistochemistryVEGFPAI-1RGS4BNIP3lGADD45AHSP27PTPN14NSE

Genes (6): ENO2 GADD45A PTPN14 RGS4 SERPINE1 VEGFA
Column: 6604031a.nxml--Unnamed_0

Paper: PMC2360231
